Paper: PMC6754309
Gene lists read by software from the paper's tables and supplementary files (Rummagene). Names were converted to human gene symbols, whatever the organism studied; row order is not kept.

Column: JLB-103-1225.nxml--Gene_symbol
Caption: Since HIV‐**1**  HIV‐1 induced gene expressionCCL7IFI44LIFIT1CXCL11RSAD2IFIT2CCL8TNFSF10CXCL10APOBEC3A_BIFITM1USP18IFI44SIGLEC1IFITM2OAS3GMPREPSTI1SERPING1HERC5SP110HERC6DDX60OAS2IFI35MX1MX2TLR3MFAP5NT5C3AIFIT3JUPIFI27FBXO6
Genes (34): HERC5 IFI44L IFI27 OAS3 FBXO6 MFAP5 SIGLEC1 OAS2 IFI35 EPSTI1 GMPR IFI44 USP18 NT5C3A IFITM1 MX2 TLR3 TNFSF10 RSAD2 JUP CXCL11 IFIT2 IFITM2 HERC6 IFIT3 IFIT1 DDX60 CCL8 APOBEC3A_B CCL7 MX1 SERPING1 SP110 CXCL10
